Paper: PMC8742059
Source: Rummagene, which extracts columns of genes from supplementary tables. Genes are given as human symbols even where the study used another organism, and not in the table's order.

Column: 41598_2021_Article_3925.nxml--Gene
Caption: Once variants with a MAF > 0.0**1**  Results of the prediction programmes for the selected variantsWtABCA4BEST175.49CACNA2D4E, 1_3/94CNNM4FSCN289.94IDH3BMAK81.74MERTK–90.80PRCDPRPF8PRPF31RHORIMS1RPGRIP1
Genes (14): RPGRIP1, RHO, PRCD, CNNM4, PRPF8, MAK, PRPF31, CACNA2D4, RIMS1, BEST1, IDH3B, ABCA4, FSCN2, MERTK
